Source: Rummagene, which extracts columns of genes from supplementary tables. Genes are given as human symbols even where the study used another organism, and not in the table's order.

Genes (39): CYP3A4, CYP2D6, CYP1A2, CYP4F2, SLC19A1, DRD2, CYP2B6, SULT1A1, DPYD, UGT1A1, VDR, ABCB1, ANKK1, SCN5A, ADH1A, CYP2C19, ADRB2, NQO1, P2RY1, CYP2A6, TPMT, CYP2J2, PTGIS, F5, PTGS2, NR1I2, CYP2C9, CYP2E1, NAT2, UGT1A5, COMT, HMGCR, MTHFR, P2RY12, GSTP1, SLCO1B1, ADH1B, AHR, CYP2C8
Column: MGG3-8-e1231.nxml--Gene
Caption: equilibrium (HWE), and functional consequence. The 73 variant loci belong to 39 genes (MTHFR, CYP**2**)  VIP variants in Dai compared with the 25 other populations after Bonferroni's multiple adjustmentMTHFRCYP2J2DPYDF5PTGS2UGT1A5UGT1A1SCN5ANR1I2P2RY12P2RY1ADH1AADH1BHMGCRADRB2TPMTAHRABCB1CYP3A4NAT2CYP2C19CYP2C9CYP2C8CYP2E1GSTP1ANKK1DRD2SLCO1B1VDRCYP1A2SULT1A1NQO1CYP4F2CYP2A6CYP2B6PTGISSLC19A1COMTCYP2D6

Paper: PMC7336744
